Paper: PMC9230633
Gene lists read by software from the paper's tables and supplementary files (Rummagene). Names were converted to human gene symbols, whatever the organism studied; row order is not kept.

Column: molecules-27-03880.nxml--Gene_Name
Caption: were further analyzed using t-tests. Compared with the control group, there were 35 DEPs (**Table 2**)  Thirty-five differentially expressed proteins between the experimental and control groupsCATCA1HBBHBA1HBG1ORM2FBLN1RBP4TFBTDIGKV4-1AHSGIGHMPCYOX1FETUBLUMPRSS1-GPLD1IGFALSIGHG3IGLV1-51ECM1CD5LIGKV1-16IGKV3D-15IGKV1-39; IGKV1D-39IGKV1-17IGLV3-10LTFCDH23DSTVWFIGKV1D-16MYH7; MYH6
Genes (23): AHSG, DST, PRSS1, LUM, BTD, PCYOX1, CD5L, HBA1, ORM2, HBG1, TF, ECM1, CAT, FBLN1, CA1, RBP4, CDH23, VWF, GPLD1, HBB, FETUB, LTF, IGFALS
